Paper: PMC8369046
Gene lists read by software from the paper's tables and supplementary files (Rummagene). Names were converted to human gene symbols, whatever the organism studied; row order is not kept.

Column: jep-13-781.nxml--Unnamed_0
Caption: µg was done using GoScript reagent (Promega). Gene expression was observed using gene-specific primers (**Table 1**)  Primer sequencesTelomereReverse: 5ʹ-GGCTTGCCTTACCCTTACCCTTACCCTTACCCTTACCCT-3’36B4TERTSIRT1SIRT2CMYCKLTP53
Genes (5): KL, SIRT1, SIRT2, TERT, TP53
